Paper: PMC10683628
Source: Rummagene, which extracts columns of genes from supplementary tables. Genes are given as human symbols even where the study used another organism, and not in the table's order.

Column: aging-15-205181-s001.xlsx-S1-Unnamed_1
Caption: the copper cell death genes ATP7A, SLC31A1, DLD, and DBT (details are provided in **Supplementary Material 1**)
Genes (180): ABCC4, ABHD2, ACADM, AFF4, AFG3L2, AGL, API5, APOOL, AQR, ARCN1, ARFGEF2, ARHGAP5, ARPP19, ASXL2, ATAD1, ATP10D, ATP1A1, ATP5F1B, ATP7A, AZI2, BLTP3B, BTBD1, CAB39, CAND1, CAPRIN1, CAPZA2, CEBPZ, CERT1, CHD4, CHM, CHUK, CIPC, CLPX, CLTC, CNOT1, COG5, COPB1, COPS4, CPNE3, CREBL2, CTR9, CUL3, CUL5, DARS2, DBT, DENND4C, DLD, DNAJC14, EIF3L, EIF4G2, FBXW11, G3BP2, GFM1, GFM2, GHITM, GMFB, GNG12, GOLGA7, GPD2, GSPT1, GTF2I, HACD3, HADHB, HBP1, HLTF, HMG20A, HMGCS1, HSPA4L, HSPA8, IARS2, IDH3A, IMMT, INAFM1, INIP, IPO7, IPO8, IQGAP2, IREB2, ISY1, ITCH, ITFG1, KBTBD4, KLHL8, LGR4, LMBR1, LNX2, LRBA, LRPPRC, LZTR1, M6PR, MEGF9, MKLN1, MMGT1, MMUT, MSANTD4, MTM1, MTMR12, MTREX, NAA10, NCOA2, NCOA4, NDUFS1, NEK4, NIPA2, NNT, NUDT21, OPA1, OSBP, OSBPL1A, OSBPL8, PALS1, PCCA, PDCD6IP, PDHX, PHKB, PJA2, PLEKHB2, PNPLA8, POLR2B, PPM1A, PTPN11, RBL2, RDX, RNF111, RNF141, SBF2, SEC24B, SECISBP2L, SELENOI, SLC30A9, SLC31A1, SLC39A9, SMCR8, SMG8, SNRPA, SNX13, SNX2, SPG11, SPIRE1, SPOPL, SPTY2D1, STAM2, STK24, SUCLA2, SYPL1, TBC1D14, TFAM, TM9SF2, TMEM184C, TMEM245, TMLHE, TMX4, TOM1L1, TRAPPC11, TRAPPC8, TRIM44, TRUB1, UBE3C, UBE4A, UBQLN1, UBR1, UEVLD, UHMK1, UQCRC2, USO1, USP8, VWA8, WASHC5, XPO4, XRN2, YIPF6, ZBTB33, ZFP91, ZFR, ZNF106, ZNF28, ZNF664, ZNF770, ZW10, ZYG11B
